Paper: PMC9745093
Gene lists read by software from the paper's tables and supplementary files (Rummagene). Names were converted to human gene symbols, whatever the organism studied; row order is not kept.

Column: fgene-13-982008.pdf-2-FUT2
Genes (6): EZH2, HDAC2, SOX6, KLHL29, FUT1, FOXO3
